Source: Rummagene, which extracts columns of genes from supplementary tables. Genes are given as human symbols even where the study used another organism, and not in the table's order.

Genes (15): BACH1, BCLAF1, CDK5RAP1, EXOC6, GEMIN8, LRRC8D, MAF, MICB, NFIB, SMAD5, SNU13, TCEAL1, THBS1, TNFRSF12A, ZNF684
Column: v1.xml-Table_1-Target

Paper: PMC4124616
